Paper: PMC2949900 (part 3 of 3)
Source: Rummagene, which extracts columns of genes from supplementary tables. Genes are given as human symbols even where the study used another organism, and not in the table's order.

Column: 1471-2105-11-483-S1.XLSX-SAM1-Unnamed_13
Genes (788): KIF14, LHFPL6, IARS2, PAPSS2, RGCC, COL13A1, MCAM, LAD1, CRIM1, PRKDC, CFD, TRAP1, DENND3, MMP12, MMP19, PPP1R16B, PAICS, PTTG1, IL6, CXCL13, NME4, ID3, ICAM2, HMGA1, TBX2, NXPH3, PDGFB, CD52, GFOD1, SGCG, HSPB2, SLC39A7, HPCAL1, ST14, LAMC3, SFTPC, TRIM2, DUOX1, STOM, SRPK1, PCDH12, TOP6BL, ANOS1, PECAM1, RAPGEF4, PTRH2, ACP6, COLGALT2, PKIG, SSR1, PTPRD, ADIPOR2, ENO1, EDNRB, SLC50A1, SGK1, CNPY2, P3H4, CAD, HEY1, RGL1, LAMA4, CDC20, AGTR1, ADH1B, C5AR1, KIF2C, ACAD8, CBFA2T3, IL18RAP, DLGAP5, LMO2, KRT4, COX7A1, BCHE, PPIC, CDH3, RPP40, FRY, ST6GALNAC2, PRC1, SYNC, EIF3B, GCNT3, ANKS1A, ID2, STX2, DENND2A, PLPP3, HNRNPAB, CLTC, TRIM27, KANK2, LRRC36, TARS1, SLIT3, EPB41L2, EPHX3, P2RY14, KCNA5, RACGAP1, SCHIP1, SPARCL1, CXCL3, MARCKSL1, PALM, PLOD2, GDF15, HSPA9, FOXA1, CD36, METTL1, DES, LGSN, CASKIN2, ARHGEF10, KLF2, COL1A2, MARCO, EFNB2, CPSF6, PPIF, LMNB1, IL33, CEACAM5, VPS72, SEPTIN4, PLAU, KPNA2, SPAG4, MCTS1, CPD, ACTG2, EGFL7, CACNA2D2, AKAP12, TIE1, RTN1, RAPGEF2, SLIT2, RGS17, MYH10, MOCS1, PALB2, ZDHHC14, GFPT1, ARHGAP25, STEAP1, TIMP3, C1orf115, KLRF1, SNCA, CCL14, PDIA6, DNAAF2, FERMT2, CCL23, WFDC2, TOP2A, RRAS, PYCR1, FGFR2, LIMCH1, MRPS17, CCN5, NIPSNAP1, TIMCC, UBE2C, GSTM5, CST2, STARD8, HBEGF, LMTK1, ILF2, PXDC1, SFN, LSR, MRPL58, TOX3, ALOX5, DUSP1, NOP16, IGFBP3, YKT6, FOXF2, ABCA3, LDHC, SLCO2A1, TMEM74B, GOLM1, COA4, HLTF, LRRC59, XPOT, TFB2M, CRTAC1, EIF2B2, DAP, CLDN5, KNTC1, KIAA0040, DSP, PNO1, SDF2L1, NAT10, SLC6A4, MRPL3, MRPL15, TTK, COMP, CLDN3, CAVIN3, REEP1, JAM2, KAT2B, HPRT1, LMOD1, KRT10, FAM107A, MYO1F, TCEAL2, GMDS, NRN1, ACP5, ARHGEF3, TUBB6, GMFG, SEC24A, GRK5, ITM2A, PPBP, SERPINE2, GGCT, PSMB5, CXCL12, TPI1, NTAQ1, RECK, PSMD11, HCK, CXCL2, PER1, LEPR, NUP155, WASF3, PAFAH1B3, ITPKB, COL5A1, CCNB2, GNL3, BIK, FXYD6, EPRS1, AOX1, FLAD1, CD83, RRM2, LST1, CTNNAL1, YIF1A, MFNG, PDE2A, GPR37, KCNN4, HBB, SESN1, ABLIM3, GMNN, ZNF217, PUS7, FLI1, GOT2, LYVE1, IL7R, CD93, RFC4, AIFM1, GTF2IRD1, TMEM204, ACKR1, STK39, GAB2, DPYSL2, CEP55, KANK3, LRRC32, HYAL1, EZH2, STX11, CASP6, SHMT2, PODXL, PHKA1, FEZ1, PFKP, CDH5, TNS2, CAV1, SOX13, TOM1L1, LDLR, ABCA8, SAC3D1, GORASP2, FBLN5, ENTREP1, FKBP3, TBX4, SLC2A1, RPA3, GINS1, ZWINT, FNBP1, HLX, HSPB8, NOTCH4, ATP1A2, UBL3, NDNF, SERPING1, KRT19, SLC35B1, FKBP11, WDR3, MIF, MRM2, KL, CRYAB, MYRF, NDRG4, S100A4, TMED9, ADGRB3, TMEM100, NSUN5, MMP9, TMT1A, VEGFD, CDH13, CASQ2, EHD1, LPL, PHLDA2, KRT15, HDC, CSF3, NME1, RMDN3, GPM6B, TMCO1, KIF4A, TNFRSF21, SERPINH1, TNS1, MELK, NSF, EPAS1, SCGB1A1, CEACAM1, HOXA4, DPT, TRPC6, PCLAF, ARHGEF15, HEG1, TPBG, SLC31A2, MDK, DCN, ABHD6, RARRES2, HLF, CXCR2, LBH, GPRASP1, TBC1D2B, SPAG5, WFDC1, PTPRF, NCAPG, GZMH, LTBP4, AURKA, FCGR3B, MT1M, DEPTOR, ARAP2, IL33R, DAAM2, PCNA, DOCK6, FAXDC2, KLF6, NCOA1, NXF3, TSR1, DOK2, KCNK1, HMMR, APOL3, FOXF1, SH3BP5, RBP4, MCM2, CTSW, PLPP2, FASTKD3, TMOD1, CFP, KIF2A, MAGED1, NRGN, PRDX4, SPP1, ADGRL4, KDM5B, CCT6A, HIGD1B, PZP, GNG11, CCDC68, SEC24D, DCHS1, ZNF423, MXRA5, ADRB2, TMEM47, MAL, FBLN1, CSRP1, IARS1, MRPL17, STIP1, ARC, MTHFD2, MAOB, INTS8, SPDL1, RCAN1, CENPF, FXYD1, IFFO1, CBX7, TSPAN6, IQSEC1, AHCY, DCTPP1, F8, UPK3B, BUB1B, CD34, MPDZ, ELF3, THBS2, GART, NCF2, HYAL2, PMP22, ASPA, DDOST, JUND, EIF2AK1, ZBED2, MRPS33, TRHDE, PLLP, CEP15, GFUS, NUSAP1, FCN3, GJA4, GPX3, TMPRSS4, SLPI, ST6GALNAC5, TGFBR3, ADGRL2, CSNK1D, KHDC4, FCN1, ZBTB16, SOCS2, SNRNP25, TUBG1, FHL1, PARP1, CDH1, GATA2, SEMA3G, ENG, NPM1, GIMAP4, ANP32E, PROS1, ANK2, SNRK, NQO1, MAPK13, EML1, H2BC5, CSTF2, SELP, TIMELESS, BUD23, VMP1, PTH1R, TEX14, FUT1, ARHGEF6, MRGBP, NONO, FGF2, BTK, GINS2, SGPL1, C1GALT1, COL10A1, DIAPH2, ID1, SLC1A1, KDELR2, LCAT, SOD3, PLSCR4, TCF3, SH2B3, CAV2, RPL39L, RPN2, HSPA4, AIMP2, ANXA3, RNASEH2A, COL5A2, LAGE3, LRRN3, ID4, SRD5A1, FUBP1, NPR1, CORO2B, SMYD3, KCNK3, HBD, APEX1, GDF10, FAM184A, CCT3, ECM2, SLC7A5, PDXDC1, ANGPT1, CAT, ITIH3, SPINK1, SRPX, GREM1, CLEC3B, ACADL, PLAGL1, ADARB1, MRPS30, FEN1, TMED3, EFEMP1, KIF20A, H1-0, ADGRL3, CKAP4, CNN1, GADD45B, DBF4, MRPL13, SYNM, DAPK2, PSMB2, CALCOCO1, HK3, RAMP2, VIPR1, SLC7A7, BMP2, RASGRP2, LIMS2, THEMIS2, TNNC1, SPTAN1, ABLIM1, SEC61G, DAP3, PCCB, UTP25, GNLY, RAPGEF5, SOSTDC1, MFAP4, TRIP13, GPI, PF4, SPOCK2, ACTL6A, KLF4, RAI2, GPD1, SH3GL3, SULF1, NR4A1, MME, PDCD6, PLEKHO2, SFTPD, IDH2, SMAD6, KIF11, PNPLA6, POLR2H, CBX3, PDLIM1, FABP4, EEF1E1, C11orf24, EFNA4, GPRC5A, NDRG2, PRKCH, MRPL24, A2M, ALG8, EHD2, CRABP2, HOXA5, GPC3, POLR2D, SMAD7, KDELR3, RASSF2, STAC, VSIG4, DOCK4, RAMP3, DKC1, NEK3, INPP1, ZDHHC13, MRPL12, DUS1L, PTGDS, LTC4S, ABCA6, SEC14L1, NFKBIA, THY1, FYN, SLC39A4, NKG7, PKNOX2, LAMP3, SCG5, CA4, TIMP1, ZEB2, CCRL2, MMP11, GYPC, NET1, UBE2I, SOX4, FTSJ1, COPB2, SULT1A1, E2F8, OLFML2A, LSM5, DKK2, CDO1, POLR3E, KCNJ8, LRRC42, FAP, STAT5A, ADGRE1, GHR, RAB25, FHL2, CLEC1A, AGER, SRPX2, CLDN4, SIDT2, WDR12, EMP2, EFCC1, GSPT1, GAS6, SEC13, CCDC102B, MMP1, TYROBP, CYP27A1, MSR1, KCTD12, MYL9, ZCCHC24, CALHM2, CHCHD2, STT3A, KLF9, PDIA4, AOC3, NPR3, CLIC5, TEK, MAFF, SPINT2, STX12, SLC52A2, MDH2, SLC67A1, ODAM, TPPP3, LMCD1, DEPP1, ZFP36, FOSB, COA1, SCN7A, TJP1, AQP1, GEMIN6, FADS3, ADIRF, LDB2, IL18R1, ARHGAP6, SETBP1, PPARG, C1QA, DDR1, PIP5K1B, COL3A1, FGR, BZW2, NUP42, FPR1, EPCAM, GATA6, CLIC3, MAPRE2, RASL12, ABCG2, DONSON, OLR1, SLA, DNASE1L3, SATB1, TMEM177, GAPDH, TBL2, MANF, TGFBR2, CPB2, MTARC2, WIF1, MTFR1, GIMAP5, CALU, SSR4, TPSAB1, TSPAN7, PPP1R15A, TMEM140, PTGER4, STARD13, PCOLCE2, OLFML1, APOLD1, NARF, IPO4, FOXM1, CST1, ATIC, PLA2G5, DPEP2, PSMD12, C7, MTX2, S100A3, MACF1

Column: 1471-2105-11-483-S1.XLSX-SAM1-Unnamed_17
Genes (777): BTD, DHRS12, ITGB5, DLG5, PMP22, MAPK8IP2, TNFRSF21, WNT2, VIPR2, ENO2, REEP1, MARCKSL1, SLC16A4, MYH7, HOPX, DNMT1, SERPINI2, NUP85, TWIST1, LY6E, CRADD, MYL7, ADAM8, FXYD3, PLCE1, CAMSAP2, SLC38A6, MCCC1, GSS, CSH2, UBE2D1, ACOT9, SEPTIN11, NRCAM, PTCRA, NID2, ZDHHC7, MLPH, AMIGO2, MICB, KRT23, P2RY11, PLOD2, GPR137B, TGFB1I1, EFNB2, KLK14, C5, CELF3, TMPRSS4, PTH1R, RTP4, NRTN, ENDOD1, POMC, CA4, SFTPD, PNLIPRP2, MT1F, OLR1, GHRH, RIC3, MYOM2, ELOVL6, ACTL6B, IFI30, DBF4, SH3BP1, KRT6B, SMC4, IFI44, PLCB1, RAI14, AEBP1, MRM3, ANXA1, ZC2HC1A, COL4A1, SLC25A12, BPGM, RAB11A, BNIP3, FUT1, GSDME, OSBPL3, RNF111, SERPINH1, AGER, NCF2, PLEK2, LTB4R2, GAS2, NFKBIL1, CYB5A, PTGER4, SFRP5, TREX2, KIF20A, KHDC4, PIWIL2, CTSK, CCKBR, H2BC21, S100A10, PKIA, ENC1, HIP1R, COL1A2, CXCR4, NFE2L3, CEND1, ECM1, S100A2, RND3, SPOCK1, EPHX2, BEGAIN, ACVR1, CCL24, GPD1, HOXC6, OAS3, TUBA1C, SNTA1, PXDN, GBP2, ISG15, NOD2, PLAAT4, IL18, INPP5J, SERPINB2, SIDT2, FZD2, IL1R2, PFKP, PDCD4, DUSP26, TIMP1, SPDL1, SLC6A11, PELI2, NXT1, CKS2, RUSC1, DPT, LPAR6, PRDM12, SLC20A1, SLC1A4, EGR2, HPSE, ASTN2, RARRES1, AKAP7, PKNOX2, S100A6, POGLUT2, ITGAM, ESRRG, ELF4, FAS, A4GALT, MYD88, MT1G, CRYBB1, RPGRIP1L, SMYD3, PLEKHJ1, TPX2, ZNF747, FGF17, ITGB1BP1, NPPA, PELO, UTP25, SQLE, PDE6G, DNAAF8, LIF, TOP2A, LOXL2, TFF1, GABRP, NREP, RPL39L, KYNU, GNA15, LGALS3, MICU1, MFGE8, IQCC, LPCAT1, SLC6A14, LGALS2, SLC6A16, DYNLT3, CHAC1, RAB31, F8, LGALS3BP, IFI6, CBFB, CTTN, WDTC1, GINS1, MMP12, NPFF, WNT5A, CDH11, BASP1, PPP2R1B, IL13, NMU, TAF1A, MXRA5, SPHK1, GATA2, TPBG, LAMB3, RAD51AP1, LY75, TREM2, KLK1, GIPC2, HK1, EDNRA, SLPI, MKNK1, BHLHE40, ACTL7B, TMEM185B, PFDN2, NOX4, TSPAN1, GDF10, FN1, GREM1, PLAC8, CSF3, ABCC1, KCNK10, IZUMO4, KIF14, SYNGR1, AP3M2, NMI, ITGBL1, AQP8, MT1M, NPHS1, CST4, SDC1, MMP11, IFI44L, ANPEP, DOK3, LAMP5, SFRP4, ANKLE2, PPP1R13L, NUSAP1, TREM1, ECI2, TNXB, C1orf216, EPS8, SPRY4, GRM4, MPHOSPH6, OPRD1, GSG1, MXRA8, ZNF365, CEBPE, CAPG, TGIF1, SRPX2, TM4SF1, SIRT2, NUBP2, TAP1, MSRB1, APOL1, PTTG1IP, C1orf54, HOMER2, CPNE6, EPO, ZNF85, SYBU, SLC2A2, SLC1A6, EFCAB11, COBLL1, LHX5, TPSG1, CTH, ARSA, TTYH1, KCNG2, S100A11, BTG2, GNL2, ANGEL1, PTTG1, TIGAR, TRADD, BUB1B, IFIT1, FAP, IRF2BP1, OASL, ANP32E, MOCS1, CERS4, MX2, EXOC1, MYBL2, STEAP1, RGN, LCN2, RBPJL, AMPD2, RBP3, ITGA3, DPYSL3, REM1, GNMT, APBB2, HGFAC, PTPRG, TGFBI, RDH5, ADCY9, VWA7, SLC2A8, TPST1, PRODH, TCAP, NR3C2, CYB5R2, FLT3, THBS3, DONSON, GTF2IRD1, HAAO, ZNF510, CIITA, DKKL1, RIN2, S100P, SAT1, MPIG6B, EFNA4, P4HA1, ABAT, MYRIP, DMD, NDC80, GCAT, ANOS1, SCAMP5, COL8A2, NEUROG1, GBX2, FHL2, RAB26, GRP, SLC15A3, NFKBIE, HSD17B8, MT3, PIAS3, UBE2D4, RAB20, MSH5, PALB2, ACADL, THUMPD2, STIL, TRIO, MAPK8IP3, MAP6D1, LMO3, RFTN1, KANK3, PXMP2, PPP2R2D, NPAS1, RHCE, SH3BGR, CCL18, SPX, THBS2, TRPV6, PDGFRB, PYGB, APOC1, KCNQ4, MYOF, HS2ST1, PRKCQ, PLXDC1, SLC17A4, CHAD, MMP17, MX1, TNFRSF11B, BTN2A1, TMEFF1, SLIT1, HTRA1, KRT3, HROB, DTX4, FBP2, NUP155, CASP3, SOAT2, CBX3, COL5A2, CELA2B, PEX7, NQO1, MFAP5, MELK, EMID1, INHBA, LMTK1, TRIB2, SSTR4, SLC5A2, PITX3, FAM53B, SEL1L, EGF, UPP1, DRAM1, DLGAP5, LMF2, PLA2R1, CHSY1, HSD17B6, MATN3, IFNGR2, NUAK1, DCAF11, XRCC4, SLC2A1, HOXB6, AMT, NBL1, MYO1E, TRHDE, UBR4, KIF23, AQP7, MAT1A, MICAL2, DENND2B, IL12RB2, FAM110D, KRT7, FGL1, BRSK2, DACT1, YEATS2, AFAP1, ERO1B, ARHGDIG, CENPF, PDCD1, KCNJ5, DBN1, COL10A1, SEMA3C, LMX1B, COL16A1, MIA, MCM2, PHLDA2, SLC24A3, NNMT, HNF1A, SLC12A8, ATR, TTK, GPR162, PEX11B, GMFB, ZER1, YIPF2, RYR2, EPM2A, IGFBP3, ABCC6, CAP1, PLOD3, CTSE, FAR2, DRC3, SFTPC, ECHDC3, MUC4, NPR3, AURKA, TACR2, SLC22A6, ABCC10, KDM8, ATP1B3, GJB3, EFNA1, IFI27, CFAP410, CTSV, ACADS, ESM1, PSMB8, RACGAP1, PALLD, PON2, SHCBP1, TFAP2A, BGN, SLC16A3, FRAT1, MCUB, GRWD1, HS3ST1, SOX4, TMEM158, MN1, ANXA3, MST1R, SLC25A22, PSD, TUBA1B, SERPINB5, CRAT, CETN2, PDK2, RHOBTB1, C5orf15, NPC1, GSTA1, PLAUR, PDE3B, CDH22, CLK3, PCDHA10, RAB38, ATP2B4, KCNK3, ITGB6, PRM2, SLC37A4, CEACAM6, BEAN1, GSK3A, LTBP1, SULF1, ERP44, CD58, CRIP1, SFN, STMN1, SLCO4A1, THRA, RRM2, CSTA, C22orf31, CDH3, MICALL2, CKAP2, P3H1, PTK2B, MT4, SERPINE2, PHF7, MMP7, IGF2BP3, MSLN, MALL, LIPG, PLA2G7, INPP4B, ZWINT, SPAG1, CHN2, BIK, NR5A2, ZFPM2, DPEP1, CDC20, PRC1, OAS1, CXCL8, CBFA2T3, KCNN2, FEZ2, ITPR3, CTRL, FBXL2, CYP1B1, ANXA2, COMP, SLC43A1, SLC7A1, ROBO1, DDO, LY96, EZH2, LBH, KIF25, IRAG2, NAB1, P2RX1, GPNMB, CDX1, IL1RAP, ATP4A, SFXN3, SLC2A3, IDS, GMNN, TRIM29, GPT, PTS, FSTL1, KPNA2, MATK, ZNF185, ACAT1, HEPH, TUSC2, THY1, PTPRN2, APOM, ATP2C1, ZMYM1, KRT19, CD320, COL3A1, TYRO3, TSPAN7, MLXIPL, COL5A1, KIF11, ANXA10, CST1, SARDH, SGF29, DKK1, TMSB10, MSN, DPY19L4, KCNAB1, GLA, AMHR2, TCF15, SPARC, ACO1, C1QTNF3, IRS1, B4GALT5, ARL4C, TGM2, F10, SUGCT, HCRTR1, HOXB2, SERPINI1, ASAP2, CDH15, PADI4, UBD, TUT1, ISLR, RGS1, AOX1, SLC22A3, KDM5B, SPON2, PLAU, RNF186, MPZL1, CDC25B, PRRG1, VCAN, LAMC1, TNFSF4, KCNN4, PANX1, PNMA1, ZNF267, KIF4A, DKK3, TNFAIP6, CYP1A2, PLAT, NCK1, PMAIP1, MICA, NINJ2, IER3, CTNND2, F11, PARP12, PLCB3, EPOR, LRRC32, ITGAV, PIEZO1, EIF4E2, VRTN, LOXL1, STK3, NEURL1, PTPRR, HOXB7, ACTA2, TEX261, HMMR, CHGA, E2F8, KRT17, TMEM59L, VMP1, DSE, UBE2C, OLFML2B, OSGIN1, SCO2, CBLB, CEP55, RAB32, PRKCI, CACNB3, NKIRAS2, KCNK1, MTCP1, COL6A3, ARVCF, ZNF671, PDIA2, WDR62, FAM107A, MET, MAPK4, GPR37L1, CRYBA4, CCL20, WFDC2, RGS10, MMD, CXCR3, KLKB1, CEACAM5, GALNT10, C1GALT1, TRIP13, HBQ1, FHIT, CXCL5, LMCD1, PI3, TUBA4A, HK2, CYP46A1, NUP107, LAMC2, EPS8L1, ETV1, GPRC5A, STK38L

Column: 1471-2105-11-483-S1.XLSX-SAM1-Unnamed_21
Genes (787): NAT10, FLAD1, TMED9, SOCS2, KIAA0513, TREH, BUD31, FASTKD4, CENPF, BUD23, BUB3, AURKA, KIF23, IGF2BP3, COL3A1, CASP3, PMAIP1, DBF4, KCNK3, NUP155, MMP19, MSH5, SELENBP1, LIMS2, SFTPD, CSH2, MR1, TPPP3, GTF3C3, RAMP3, MRPL24, LAMC1, CCL14, MTERF3, ZNF692, WASF1, ANKLE2, RUVBL1, GSTM5, MRPL17, SRD5A1, IFI6, UTP25, HS3ST1, TSPAN7, CSE1L, NCK1, ADAM10, MICALL2, TBX2, MPZL1, TYRP1, CRABP2, CPNE6, POLR2D, DAP3, CALB1, TRIM27, TEK, GIPC2, COL1A2, STIL, PSMB4, PALB2, RRM1, MOGAT2, MAP1S, SF3B3, CORO2B, MORC2, LGALS3BP, BMX, REM1, MAD1L1, DNASE1L3, LEFTY2, MRGBP, SULF1, MRPL15, MKI67, VMP1, SNRNP25, SETDB1, TTI1, HBB, ACP3, RTL8A, SMARCA4, PEA15, TUBAL3, PABPC3, PFDN2, MORF4L2, H2AZ1, PRPF3, GGCT, ALG6, PEX11B, YEATS2, POT1, VPS13D, APRT, UBE2C, P4HA1, CBFA2T3, GATA6, LOXL2, MT4, RCAN1, CLDN5, TRIP6, QTGAL, GPD1, HS2ST1, BAZ1B, CCN5, MARCO, SLBP, MARCKSL1, PIGC, SERPINH1, SNRPD1, RAD54B, OSER1, CFB, HMMR, PRX, SLC34A1, PSMC4, CPD, NPFF, TUBB3, RALYL, UBE2L6, LGALS2, CHGA, GNL2, STAC, WIF1, LSM5, GIMAP5, CFD, LRRN3, CAD, FIRRM, XPOT, IFT25, CCT3, PLOD3, TBL2, DPEP1, ZBTB16, LOXL1, GAS6, PHLDA2, NEK2, PER1, KIF20A, UNG, EPAS1, POLR3C, SACS, P2RX1, SPARC, STAT1, RNASEH2A, HIGD1B, ABCC1, MELK, CD177, LONP1, S100A13, NREP, DDN, BUB1, G6PD, C7, NKIRAS2, POP7, ATP12A, PGF, LTK, CBFB, MDK, SOSTDC1, NKRF, GLA, CNN1, UBR5, DKC1, EMG1, ENO2, NT5DC2, SLC5A2, ENTREP1, DDX41, CDK2AP1, SEPTIN9, EZH2, CXCL12, PUF60, TLCD3A, NUDT1, SOD3, PLA2G1B, CSNK2A1, IFNGR2, KIF2C, RPP40, PRC1, PANX1, TOPBP1, KNTC1, FAM216A, SELE, NUP85, CSF3, PXDN, U2SURP, KHDC4, HSPA4, LGALS1, CFP, DUOX1, PARP1, SLC12A7, RBM34, SMYD3, MMP9, GPM6B, RNF186, POLR2G, NOP16, SNRPF, MX1, TAF1A, DDX56, EFCC1, CENPM, SEMA3G, ARL4C, CTRL, STMN1, CBX7, ACTL6A, PTPN12, PTTG1, WDR70, IFI44, SPOCK2, CBX3, YTHDF1, SFRP1, FAM184A, MMP7, ADNP, CA4, BTG2, RPS19, SERPINI2, LMO3, CYRIB, CXCL10, EFCAB11, SIDT2, NUP42, CHP2, ENO1, SNRPA, MYOC, APEX1, RBM28, PIP5K1B, OIP5, POLG2, PRKAR2B, PELI2, TPSAB1, BAX, PCNA, FEZ1, PON2, CIDEC, FUT1, DSN1, SNAPC1, RAE1, P3H1, RNASET2, FABP4, GADD45B, ANGPT1, MYOM2, NOL3, MMP11, SHCBP1, UMOD, CCT7, SHMT2, CALU, PZP, SGCG, ADSS2, TPD52L2, RAD51AP1, FOSB, FUBP1, COL4A1, IL33R, DUSP12, PTGER1, EIF3B, DCK, CDC7, CENPA, PTGES3, ANGPT2, TUBB, FN1, IFI16, AMZ2, DROSHA, XPO1, DSCC1, PKNOX2, CKS2, CDC6, UTP6, EIF6, SLC6A16, GDF15, MSRA, RAPGEF3, SLC13A2, CTSG, ACLY, CCL23, WFDC1, KLK1, SHC1, YARS2, NFYA, TNFAIP6, PSMA7, PCLAF, CA2, ANK2, LSM8, GP2, RFX5, P3H4, NUSAP1, QPCT, NMU, COL4A2, SNRNP200, NONO, TPX2, FANCL, VCAN, FOXM1, B3GAT3, RHBDF2, CHCHD2, UCK2, NHP2, MIF, NR4A3, KDELR3, COL18A1, NMI, SLC4A4, PPP4C, CLIC5, NFE2L3, SLC2A1, AURKB, DNAJC2, TNS1, HBEGF, DES, KIF2A, LPL, TMSB10, SAC3D1, ADH1B, CDC45, MT2A, TIMELESS, OLFML2B, XRCC4, NUP107, PLK2, E2F8, SNRPB, INHBB, VEGFD, KRT4, KDM3A, MRPL9, IGFBP3, NCAPD2, MOCS1, LRRC42, CLEC3B, KDM5B, RTP4, ARPC1B, ALG8, COPA, CLK2, MCM7, CKAP2, HSPE1, CYBC1, DCN, NUP37, RFC4, GSTA3, KIF4A, RPN2, APOC1, SLC16A5, SPDL1, MRM2, FEN1, NDC80, BTNL3, DUSP26, NR3C2, CST1, DARS1, GSS, UBE2I, RPA3, MT1G, ISG15, CSNK1D, TCEAL2, PSMB9, PDIA4, BAZ1A, IARS2, AOC3, NME4, TSR1, LY96, SH3GL2, PWP1, MYO5C, ZNF84, ACD, TMEM100, CPNE1, WDR12, ANP32E, CRYAA, TTK, TGFBR3, OAS1, LMOD1, ARC, NR4A1, DPT, COX7A1, KCNJ1, CHEK1, KIF14, STARD8, CSDC2, STK39, PSMB3, HLTF, RGS1, GINS2, KDELR2, CDK5, FAM107A, SCGB1A1, CPOX, KCNN2, INTS8, TGFBI, PTGDS, XPNPEP2, SFTPC, MCUB, KIAA0040, AGER, MME, LYVE1, GPD1L, TCERG1, DPY19L4, CDCA4, C1GALT1, MCM4, NCAPG, MT1F, KIF11, BUB1B, HPGD, OAS3, CDH2, PLSCR4, CDK4, SRPX, NUP205, PSMB2, SRPX2, CSRP1, BMP5, FDXR, TMEM185B, SLC38A6, PSMD8, SMYD2, GFOD1, CEP55, PRKCZ, BCAP31, ZNF267, ORC6, SOX4, BARD1, ARHGEF15, GDF10, PAFAH1B3, CDK7, DAAM2, POLR3E, ZNF207, SLC16A3, FGF9, NMT1, MCM2, INTS13, RASA1, RRM2, C1orf115, TOP6BL, COL5A1, PUS7, SPON2, FCN3, MZT2A, REEP1, ILF2, MTDH, SCNN1B, NPY1R, S1PR4, SSBP1, CCT2, LIG1, HNRNPAB, LSM2, SCNM1, SLCO2A1, PRCC, ERBB4, MEA1, COL10A1, ZWINT, SLIT2, ARPC1A, MRPS30, SMG8, SAP30, TUBA4A, FOXF1, S100A12, NXPH3, NEMP1, CACNA2D2, NPHS2, CAMSAP2, GCN1, PAXIP1, PDE2A, MT1M, PSMD14, POGLUT2, PTH1R, ADAR, PSMB8, PSMD12, NFKBIE, ATF7IP, FAF2, INPP5J, EEF1A2, JAM2, RGS10, EIF2AK1, VPS72, NCBP2, PSMD4, SLC12A3, VIPR1, FAM110D, PLCE1, MAOA, UPK3B, SEC61G, RFC2, FXYD1, CCT8, NARF, EFNA4, COL5A2, EGF, SLC31A2, MET, HARS2, NPC1, GPNMB, SERPINE2, SLC75A1, PBK, STARD13, TNNC1, NCAPG2, GPI, POLB, RPL39L, S100A11, ZNF217, LDB2, PYGL, CDC23, SLC12A1, MAN1B1, PPP1R16B, NSUN5, HMGB2, CRHBP, PRPF31, GINS1, ROBO1, CDC42EP2, SPAG4, CCNA2, GTPBP4, GSDME, UBD, FAP, TGIF1, GATA2, RAP1GAP, ADIRF, STIP1, SLC1A3, NPM1, VRK1, DONSON, DAPK2, LAMTOR2, MSH2, MCM5, ACADL, PRKDC, H2BC5, PCDH9, TACC3, MCM3, NDNF, YWHAZ, TUBG1, CSTB, USP14, FKBP3, DLGAP5, FAM50A, TOP2A, CDC20, PAPSS2, SLC7A8, PLA2G7, GAPDH, PARN, MRPS17, PSMB5, PLOD2, MT1X, ZKSCAN5, DIRAS3, ATIC, KLRF1, FIBP, PKM, OGFRL1, CA9, SLC6A4, ESM1, TUBA1C, LMAN2, GTF2E1, DDB2, GTF2IRD1, IFI44L, ATR, FSCN1, KRT23, NRGN, MSH6, TPI1, ARL6IP1, NME1, CTNNAL1, NNMT, CLDN8, NTAQ1, PTGER4, DDX39A, ACKR1, TNFRSF10B, SLC39A1, RAMP2, SNRPD2, OBI1, NPHS1, PSMD2, DNMT1, TUBA1B, TBX4, KLF9, FBP1, NAP1L1, PFKP, PLOD1, ADCK2, PDCD6, COL4A3, TIMP1, SMC4, KANK3, IRF7, PRDM12, RAB38, AQP8, UBE2D1, MFAP4, HK2, SELP, TAP1, SLC22A6, LMTK1, TRIP13, AQP6, UNC13B, POLR2I, NUP62, HJURP, ATP5MF, PDGFRA, SGK1, GEMIN6, SPP1, FBLN5, KLF4, KPNA2, SEMA3B, PAICS, ALLC, CCT6A, CCNB2, RACGAP1, LRRC36, PSMA1, CPSF6, EEF1E1, TRRAP, ATP1B2, ATP4A, LDLRAP1, CNPY2, RFC5, LAMC3, THBS2, MYL6B, TRMT112, GPC5, BRIX1, MAN1C1, CXCR4, ABCA8
